Gene lists read by software from the paper's tables and supplementary files (Rummagene). Names were converted to human gene symbols, whatever the organism studied; row order is not kept.

Genes (22): ATG10, ATG12, ATG14, ATG7, BCL2, BECN1, BNIP3, ESR2, FOXO3, GPER1, HIF1A, JUN, NFKB1, PIK3C3, SQSTM1, STAT3, TFEB, TP53, ULK1, UVRAG, WIPI2, ZKSCAN3
Column: kaup-15-02-1520549.nxml--Autophagy_proteins
Caption: As shown in Figure 3 and **Table 3**  Autophagy proteins regulated by E2 via TFsRegulation of autophagy inductionULK1PRKCA and ESR1 are inversely relatedGPER1CREB controls CEBPB by TATA boxFOXO3TP53ESR2ZKSCAN3PRKC inactivates ZKSCAN3 by MAPK14Vesicle nucleationATG14BCL2TFEBSTAT3TP53(TP63, TP73)BECN1JUNNFKB1PIK3C3UVRAG(p)-MTORC1 expression is mainly related to ERVesicle elongationATG4ATG7ATG10ATG12BNIP3HIF1AGPER1 inhibits HIF1AMAP1LC3PRKCA and ESR1 is inversely relatedSQSTM1RetrievalATG2ATG9WIPI2

Paper: PMC6333457
